Paper: PMC6347137
Source: Rummagene, which extracts columns of genes from supplementary tables. Genes are given as human symbols even where the study used another organism, and not in the table's order.

Column: pone.0210415.s001.docx-0-Genes_tested_76
Caption: 76 RCC-relevant mutated genes (covering coding exons and splice junctions) and 7 prognostic SNPs (**S1**)  Selected genes included in panel for analysis.(DOCX)  Click here for additional data file
Genes (19): ABL1 AFF1 AKT1 AKT2 ALK ARID1A AXL BAP1 BMPR1B BRAF BRINP2 CARD11 CCDC120 CCND2 CDH4 CUL1 DAXX DIO2 DST

Column: pone.0210415.s001.docx-0-Genes_tested_76_1
Caption: 76 RCC-relevant mutated genes (covering coding exons and splice junctions) and 7 prognostic SNPs (**S1**)  Selected genes included in panel for analysis.(DOCX)  Click here for additional data file
Genes (20): EGFR EPHB4 ERBB2 FGFR1 FLT3 FYN GLI3 GOLGA5 GUSB HIF1A HSP90AA1 IFNB1 ING4 JAK2 KDM5C KIT MAGEC1 MAPK14 MET MTOR

Column: pone.0210415.s001.docx-0-Genes_tested_76_2
Caption: 76 RCC-relevant mutated genes (covering coding exons and splice junctions) and 7 prognostic SNPs (**S1**)  Selected genes included in panel for analysis.(DOCX)  Click here for additional data file
Genes (20): NDRG1 NPNT PBRM1 PCK1 PCNA PDGFRB PGLYRP3 PIK3CA PIK3CG PTCH1 PTEN RAF1 RALGAPA1 RAPGEF2 RASSF2 RBAK RHEB ROS1 SCARB2 SETD2

Column: pone.0210415.s001.docx-0-Genes_tested_76_3
Caption: 76 RCC-relevant mutated genes (covering coding exons and splice junctions) and 7 prognostic SNPs (**S1**)  Selected genes included in panel for analysis.(DOCX)  Click here for additional data file
Genes (16): SFXN4 SMO SMOX SOX4 SPRED1 SRC STAG2 TET2 TNC TP53 TSC1 TSC2 UBE2D1 VHL ZFPM2 ZNF800
